Paper: PMC11522563
Gene lists read by software from the paper's tables and supplementary files (Rummagene). Names were converted to human gene symbols, whatever the organism studied; row order is not kept.

Column: 41698_2024_700_MOESM1_ESM.pdf-62-DDX23
Genes (19): ACTB, BTRC, EFTUD2, ERBB2, ESR1, GSK3B, HSPA8, MKI67, PGR, PLAU, PRKRA, SHMT2, SNIP1, SRSF5, SSR1, STAU1, TUBA1C, UBXN6, YWHAB

Column: 41698_2024_700_MOESM1_ESM.pdf-62-OCIAD1
Genes (19): ALCAM, CADM1, CDC73, CLTC, DHX9, EMC1, EPCAM, HIF1A, HNRNPU, KDM1A, KRR1, PKM, PRKRA, PTK7, PUM1, SERBP1, SLC2A1, SSR1, STAU1

Column: 41698_2024_700_MOESM1_ESM.pdf-64-EFTUD2
Genes (30): ABCB1, ABCC1, ABCG2, ACTB, ALCAM, ALDH1A1, CD44, DHX9, EPCAM, ERBB2, GSK3B, HNRNPA1, HNRNPK, HNRNPL, HNRNPR, HNRNPU, HSPA8, MKI67, PRKRA, PROM1, PUM1, RNF4, RPL4, SERBP1, SHMT2, SSR1, STAU1, TFCP2, YWHAB, ZBTB2

Column: 41698_2024_700_MOESM1_ESM.pdf-64-STAU1
Genes (18): ALCAM, CADM1, CDC73, CLTC, DHX9, EMC1, EPCAM, HIF1A, KDM1A, KRR1, OCIAD1, PKM, PRKRA, PTK7, PUM1, SERBP1, SLC2A1, SSR1

Column: 41698_2024_700_MOESM1_ESM.pdf-64-Unnamed_0
Genes (28): ALCAM, BTRC, CADM1, CDC73, CLTC, DDX23, DHX9, EMC1, EPCAM, HIF1A, HNRNPU, KDM1A, KRR1, MKI67, OCIAD1, PGR, PKM, PLAU, PRKRA, PTK7, PUM1, SLC2A1, SNIP1, SRSF5, SSR1, STAU1, TUBA1C, UBXN6
